Gene lists read by software from the paper's tables and supplementary files (Rummagene). Names were converted to human gene symbols, whatever the organism studied; row order is not kept.

Genes (5): CRX, GAPDH, MITF, PAX6, RAX
Column: pone.0308743.s002.docx-0-Gene

Paper: PMC11315325
